Paper: PMC9903828
Source: Rummagene, which extracts columns of genes from supplementary tables. Genes are given as human symbols even where the study used another organism, and not in the table's order.

Column: mmc4.xlsx-Table_S5-Unnamed_9
Caption: mediated decay (i.e., stop codons, splice donor variant and splice acceptor, start codon lost; **Table S5**)  Table S5. LoF variants showing allele frequency difference between the mainland and Stewart Island kākāpō using the dataset filtered for missing data, related to STAR Methods
Genes (79): ABI1, ARHGEF17, ATRX, BAZ1A, BMPR1A, BRAT1, BUB1, CARD9, CBR4, CD84, CHM, CHST15, CLCN6, CYP2D6, DDX51, DENND6B, DIPK1C, DNAH10, ENO4, EXOC6B, FAM234B, FAR2, FCGBP, FGD2, FLT1, FZR1, HECTD1, HHAT, HHIPL2, IGDCC4, IQCH, KCTD18, KIF17, KLHL23, LPIN3, LYN, MAP3K5, MAP7, MAST3, MCHR1, MIB2, MPPED1, MSH2, MXD4, NARF, NBR1, NDRG1, NFRKB, NME3, NPLOC4, NRAP, PCDHAC1, PDIA2, PIK3R4, PIKFYVE, PTPRS, RAD52, RBPMS, RPUSD2, RWDD2A, SETD4, SFXN5, SH3GLB2, SLC2A12, SLC45A4, SSX2IP, STBD1, SYT15, TENM4, TMEM43, TNFRSF1A, TRAK2, TYR, ULK2, UMODL1, UNK, WDR19, WNT4, ZNF804A

Column: mmc5.xlsx-Table_S6-Unnamed_9
Caption: of all modern Stewart Island birds, we identified predicted LoF variants in 61 genes (**Tables S6**)  Table S6. LoF variants showing allele frequency difference between Richard Henry and Stewart Island kākāpō, related to STAR Methods
Genes (47): ATXN2, BAZ1A, BMPR1A, BPGM, BSN, BUB1, CACNA1H, CLCN6, CYP2D6, DIPK1C, EIF3C, FAM234B, FEM1A, FLT1, HHAT, IDS, IGDCC4, INTS7, LYN, MIB2, MPPED1, NDRG1, NFRKB, NOL8, NUP98, PATJ, PDIA2, PDS5A, PRCP, PTPRS, RASSF6, RBPMS, RPN2, RPS20, RPUSD2, RWDD2A, SASH3, SBDS, SETD4, SFXN5, SLC45A4, TENM4, TMEM43, TNFRSF1A, TTC7B, UMODL1, ZNF804A

Column: mmc3.xlsx-Table_S4-Unnamed_9
Caption: synonymous variants; b) Moderate: non-disruptive variants that might change protein effectiveness (i.e., missense variants; **Table S4**)  Table S4. Missense variants showing allele frequency difference between the mainland and Stewart Island using the dataset filtered for missing data, related to STAR Methods
Genes (2155): A2M, AADACL4, AASDHPPT, ABCA12, ABCA4, ABCA5, ABCA6, ABCB1, ABCB9, ABCC10, ABCC3, ABCD2, ABCG1, ABI1, ABL2, ABLIM3, ABRA, ABTB2, ACAA1, ACACB, ACADL, ACAN, ACAP3, ACE2, ACOX2, ACOX3, ACSF2, ACSL3, ACSL4, ACSS2, ACTL10, ACTR1A, ACVR1B, ADAD1, ADAM33, ADAM8, ADAMTS10, ADAMTS2, ADAMTS9, ADAMTSL2, ADAMTSL3, ADAP1, ADARB1, ADARB2, ADCY9, ADD1, ADD3, ADGRA1, ADGRA3, ADGRG6, ADGRL3, ADH5, ADNP, ADNP2, ADORA3, ADPRH, ADPRHL1, AFAP1L1, AFDN, AFF1, AFF2, AFG2A, AFG2B, AFTPH, AGAP1, AGL, AGPAT1, AGRN, AGTR2, AHCTF1, AHCY, AHCYL1, AHCYL2, AHNAK, AHR, AK5, AK9, AKAP1, AKAP13, AKAP17A, AKAP9, AKT1, AKT2, ALB, ALDH1A3, ALDH1L2, ALDH2, ALDH3B1, ALG12, ALKBH3, ALKBH8, ALPK1, ALPK3, ALS2, AMBRA1, AMER1, AMER2, AMMECR1L, AMN, AMOTL1, AMPD1, AMPD2, AMZ1, ANAPC2, ANGPT1, ANK2, ANK3, ANKDD1A, ANKIB1, ANKMY1, ANKRD17, ANKRD26, ANKRD33B, ANKRD42, ANKRD6, ANKS1A, ANKS4B, ANKZF1, ANLN, ANO10, ANPEP, ANXA6, AP1B1, AP3M2, APAF1, APBA2, APBB2, APC2, APIP, APOH, APPL1, AQP11, AQR, ARFGAP3, ARFGEF1, ARFGEF3, ARHGAP1, ARHGAP12, ARHGAP20, ARHGAP21, ARHGAP25, ARHGAP27, ARHGAP31, ARHGAP32, ARHGAP35, ARHGAP40, ARHGAP44, ARHGDIA, ARHGEF12, ARHGEF17, ARHGEF2, ARHGEF3, ARHGEF38, ARHGEF9, ARID1A, ARID1B, ARID4A, ARMC9, ARSJ, ARVCF, ASAH1, ASAP3, ASB6, ASCC2, ASCC3, ASH1L, ASH2L, ASIC1, ASIC2, ASNSD1, ASPA, ASPM, ASRGL1, ASTN2, ASXL3, ATAD3A, ATAD5, ATG14, ATG2B, ATG4C, ATIC, ATL1, ATM, ATOH7, ATP10B, ATP11A, ATP2A3, ATP6V1A, ATP8B2, ATP8B3, ATRIP, ATRX, ATXN10, AVL9, AXIN1, B3GALT6, B3GNT5, B4GALT4, BAALC, BABAM2, BAG5, BAHD1, BARD1, BAZ2B, BBS9, BBX, BCAR3, BCAS3, BCAT1, BCL6, BCLAF1, BCO2, BCOR, BCORL1, BCR, BEST4, BFSP1, BFSP2, BICRAL, BIRC2, BIRC6, BLK, BLTP1, BLTP3A, BMP5, BMPR2, BNC1, BNIP2, BOK, BOP1, BPGM, BRAT1, BRCA1, BRD1, BRF2, BRPF3, BRWD3, BSN, BTD, BUB1, C1QTNF8, C1S, C2CD3, C2CD5, C8A, C8B, CA6, CABIN1, CABLES1, CACHD1, CACNA1D, CACNA1I, CACNG4, CACYBP, CADPS, CALCRL, CALHM4, CALHM5, CALN1, CAMKK1, CAMTA1, CAND1, CANT1, CAPN13, CAPN14, CAPN9, CAPRIN1, CAPRIN2, CARD11, CARF, CARS2, CASD1, CASP1, CASP8AP2, CASP9, CASZ1, CBLB, CBS, CC2D2A, CCDC13, CCDC146, CCDC30, CCDC51, CCDC77, CCDC82, CCDC83, CCDC88A, CCDC88C, CCDC89, CCDC93, CCM2, CCN2, CCNB3, CCND1, CCNDBP1, CCP110, CCR4, CCR6, CCT4, CCT6A, CCT8, CD101, CD38, CD3E, CD82, CD84, CDADC1, CDC14A, CDC27, CDC42BPB, CDC42EP3, CDC45, CDC5L, CDC7, CDCP2, CDH17, CDH19, CDH2, CDH23, CDHR1, CDHR2, CDK18, CDK5RAP1, CDKN3, CDON, CDR2, CDX1, CEBPZ, CELSR1, CENPE, CENPF, CEP104, CEP162, CEP170, CEP192, CEP250, CEP350, CEP57, CEP63, CEP85, CEP97, CERK, CETN1, CFAP251, CFAP46, CFAP52, CFAP58, CFAP65, CFAP70, CFAP74, CGNL1, CHAF1A, CHAT, CHD2, CHD4, CHD8, CHDH, CHGA, CHL1, CHM, CHORDC1, CHPF2, CHRM2, CHST10, CHST11, CHTF18, CIAO3, CIDEA, CILK1, CIP2A, CIZ1, CKAP2, CKAP5, CKB, CLASP2, CLCN3, CLCN4, CLINT1, CLIP1, CLIP4, CLK2, CLK3, CLK4, CLN8, CLOCK, CLPB, CLPTM1, CLSPN, CLU, CLVS1, CNBP, CNKSR3, CNTN1, CNTN3, CNTN4, COBLL1, COG7, COL10A1, COL11A1, COL12A1, COL20A1, COL21A1, COL27A1, COL4A2, COL5A1, COL6A3, COL7A1, COL9A3, COMMD7, COMP, COPA, COPB2, COPE, COQ5, COX10, CPA4, CPA5, CPAMD8, CPAP, CPD, CPE, CPNE3, CPT2, CRB1, CRBN, CREBBP, CREBL2, CRIPT, CRY2, CRYBB1, CRYBG2, CRYGN, CSGALNACT2, CSMD2, CSNK1D, CSNK1G1, CSPP1, CSRP1, CSRP3, CTBP2, CTC1, CTCFL, CTLA4, CTNNA1, CTNNB1, CTNNBL1, CTR9, CTRC, CTSA, CTSB, CTSE, CTSZ, CUBN, CUL4A, CUL9, CUX1, CWC22, CX3CR1, CYB5R2, CYB5R5, CYBB, CYP26A1, CYP27C1, CYTH1, CYTH4, DAAM1, DAB1, DBF4, DCAF5, DCBLD2, DCDC2B, DCHS1, DCHS2, DCLK2, DCLK3, DCLRE1C, DCT, DCTN1, DDC, DDHD1, DDO, DDX24, DDX31, DDX51, DDX54, DDX55, DDX60, DENND2A, DENND2C, DENND2D, DENND5A, DENND5B, DEPDC5, DEPDC7, DGCR2, DGKD, DHDDS, DHRS7C, DHTKD1, DHX37, DHX8, DICER1, DIO2, DIP2B, DIPK1C, DISP1, DIXDC1, DLC1, DLEC1, DLG5, DLST, DMBT1, DNAH1, DNAH10, DNAH11, DNAH3, DNAH7, DNAH8, DNAH9, DNAJB11, DNAJC10, DNAJC13, DNAJC3, DNTT, DNTTIP2, DOCK10, DOCK11, DOCK2, DOCK5, DOCK9, DOLK, DOP1A, DPH2, DPH7, DPP9, DRAXIN, DRC3, DRC5, DRC9, DRD4, DROSHA, DSCAM, DSG2, DSG4, DSP, DST, DTD1, DTL, DTNA, DUSP10, DUSP16, DUSP29, DUSP5, DYNC1H1, DYNC2H1, DYNC2LI1, DYRK1A, E2F8, EARS2, EBF3, ECHDC2, EDAR, EDEM2, EDNRB, EEA1, EEF1B2, EEF1D, EFCAB5, EFCAB7, EFCC1, EFHC1, EFHC2, EGF, EGR1, EIF2AK1, EIF3E, EIF3L, EIF4ENIF1, EIF5B, ELFN1, ELFN2, ELMOD1, ELMOD2, ELOVL2, EMILIN2, EML4, EML6, EMX1, ENDOD1, ENO2, ENOX1, ENPP2, ENPP5, ENTPD4, EPB41L1, EPB41L2, EPB41L3, EPDR1, EPHA7, EPHB1, EPHB2, EPM2A, EPPK1, EPRS1, EPS15, EPS15L1, ERAL1, ERBB4, ERCC6, ERI3, ESF1, ETS2, ETV4, EVPL, EXD1, EXD2, EXD3, EXOC3, EXOC3L4, EXOC4, EXOC8, EXOG, EXOSC10, EXOSC7, EXPH5, EXT2, EYA1, F3, FAF1, FAH, FAM124B, FAM161B, FAM167B, FAM171B, FAM91A1, FAN1, FANCD2, FANCI, FANCL, FARSB, FASTKD3, FAT1, FAT2, FAT3, FAT4, FBH1, FBLN5, FBN3, FBXO21, FBXO30, FBXO34, FBXO40, FBXW10, FCGBP, FCHSD2, FDXACB1, FEN1, FERMT1, FGB, FGD2, FGD3, FGFBP1, FGFBP2, FGFR1, FGL2, FHOD3, FKBP15, FKBP4, FKBP7, FLCN, FLII, FLNB, FLRT2, FLVCR1, FMN1, FN1, FN3K, FN3KRP, FNBP4, FNDC1, FNIP1, FOXK2, FPGT, FRA10AC1, FRAS1, FREM2, FREM3, FRMD1, FRMD4B, FRMD6, FRMPD2, FRRS1, FSD2, FTCD, FTSJ3, FUCA1, FURIN, FUT4, FXR1, FYCO1, FZD10, FZD6, GABRB3, GAD2, GADL1, GAL3ST2, GALE, GALNT12, GALNT16, GALNT3, GANC, GAREM1, GATC, GATD1, GCC2, GDAP1L1, GDAP2, GDF5, GDF9, GDI2, GDPD2, GDPD4, GDPD5, GEMIN4, GEMIN5, GFI1B, GGA3, GGT7, GIN1, GINM1, GJD4, GK, GLB1, GLCE, GLI2, GLI3, GLMN, GLRB, GLUD2, GLYCTK, GLYR1, GNAI3, GNAT3, GNB4, GNL2, GOLGA1, GOLGA2, GOLGA3, GOLGA4, GOLGB1, GOPC, GORASP2, GP1BB, GPAM, GPATCH2L, GPATCH3, GPCPD1, GPHN, GPHRB, GPR149, GPR156, GPR160, GPR176, GPR179, GPR26, GPR32, GPR37L1, GPR68, GPRIN2, GPX7, GRB2, GRHL2, GRIA1, GRID2, GRID2IP, GRIK1, GRIK2, GRIP2, GRK5, GSAP, GSDME, GSG1, GSN, GSR, GSS, GSTK1, GTF3C4, GTPBP2, GTPBP4, GUCY1A1, GUCY2F, GUSB, GZF1, H6PD, HACE1, HADHB, HARBI1, HAUS3, HCLS1, HDAC4, HDHD3, HEATR1, HEATR5A, HEATR5B, HEATR6, HEBP1, HECTD3, HECW1, HECW2, HELZ2, HEMK2, HENMT1, HEPH, HERC2, HERC3, HEYL, HGSNAT, HHIPL2, HIBCH, HIP1R, HIPK2, HIVEP3, HKDC1, HLF, HMCN1, HMCN2, HMGXB3, HMMR, HOXA6, HOXB3, HOXC12, HPS4, HPSE, HRH2, HS3ST1, HS3ST3B1, HS3ST4, HS3ST5, HSD11B1L, HSP90AB1, HSPA13, HTR6, HTRA2, HTT, HUNK, HYCC2, IBSP, ICOSLG, IDH1, IFIT5, IFNAR1, IFNGR2, IFT122, IFT140, IFT172, IFT38, IFT56, IFT81, IGDCC3, IGDCC4, IGFBP1, IGFN1, IGHMBP2, IGSF3, IGSF9B, IKBKB, IL10RA, IL17RA, IL17REL, IL1RAPL1, IL4R, IL9R, ILDR1, IMPG1, IMPG2, ING5, INO80, INPP4B, INPP5B, INPP5E, INPP5F, INPPL1, INTS1, INTS12, INTS2, INTS6, INTS8, INTS9, INTU, IPO8, IQCH, IRAK2, IRF1, IRS4, IRX2, ISLR, ITGA11, ITGA4, ITGA6, ITGB1, ITGB1BP2, ITGB3, ITK, ITPR1, ITPR3, ITPRID1, ITPRID2, ITSN2, JAG2, JAK1, JAKMIP1, JAM3, JAML, JCAD, JMJD4, KALRN, KANK4, KAT2A, KAT6B, KBTBD12, KBTBD13, KCNB1, KCNB2, KCNH7, KCNH8, KCNJ16, KCNK18, KCNS3, KCNT2, KDM3A, KDM3B, KDM5A, KIAA0232, KIAA0319, KIAA0319L, KIAA0586, KIAA1217, KIAA1671, KIAA1958, KIDINS220, KIF13A, KIF13B, KIF17, KIF1B, KIF21A, KIF22, KIF2C, KIF3B, KIF9, KIT, KL, KLF11, KLHDC7A, KLHL21, KLHL23, KLHL24, KLHL28, KLHL3, KLHL31, KLHL34, KLHL40, KLHL41, KLHL7, KLHL8, KMO, KMT2E, KNDC1, KNL1, KPNA2, KRT1, KRT15, KRT5, KTI12, KTN1, KYAT1, LAMA1, LAMA3, LAMA4, LAMA5, LAMB1, LAMB3, LAMC1, LAMP1, LANCL1, LAPTM4B, LARP1B, LARP4, LARP7, LARS1, LARS2, LATS2, LCOR, LCP2, LDLRAP1, LECT2, LEPR, LETM2, LGALS2, LGSN, LHX1, LIG3, LIMA1, LIMCH1, LINGO3, LLGL2, LMF2, LNPK, LONRF1, LONRF2, LOXL2, LPAR2, LPCAT3, LPIN3, LRBA, LRIG2, LRIT1, LRIT3, LRP1, LRP2, LRP5, LRPPRC, LRR1, LRRC23, LRRC30, LRRC34, LRRC57, LRRC58, LRRC75A, LRRC8A, LRRC8C, LRRCC1, LRRFIP2, LRRK1, LRRN1, LRRN3, LRSAM1, LTA4H, LTK, LTV1, LUZP1, LY6E, LYAR, LZIC, MACF1, MAD1L1, MAEA, MAEL, MAGI3, MAK16, MAL, MAML2, MAN2B2, MANBA, MAP2, MAP3K13, MAP3K14, MAP3K20, MAP6, MAPK13, MAPKAP1, MAPT, MARK1, MAST2, MASTL, MBNL1, MBTD1, MCF2L2, MCHR1, MCM10, MCM3AP, MCM8, MCM9, MCUB, MDH1B, MDN1, MED13L, MED14, MED17, MED23, MED26, MED8, MEF2A, MEOX1, MEP1A, MERTK, MET, MFAP3, MFAP3L, MFHAS1, MFRP, MFSD11, MGA, MGAT5B, MIA3, MICAL3, MICALL2, MICU3, MID1, MIEF2, MIER1, MIGA1, MIGA2, MIMS1, MINPP1, MKI67, MKKS, MLF2, MLLT1, MMACHC, MMADHC, MME, MMEL1, MOXD1, MPP3, MPPE1, MPRIP, MPV17L2, MRAS, MRC1, MRC2, MREG, MRM2, MROH1, MRPL1, MRPL12, MRPL14, MRPL38, MRPS25, MSGN1, MSH2, MSH6, MTBP, MTERF2, MTERF3, MTG2, MTIF2, MTM1, MTMR9, MTNR1A, MTPAP, MTR, MTRR, MTTP, MUL1, MXD4, MXRA8, MYBBP1A, MYBPC3, MYCBP2, MYH10, MYH13, MYLIP, MYLK, MYO10, MYO15A, MYO16, MYO19, MYO1E, MYO3A, MYO7A, MYO7B, MYO9B, MYOCD, MYOM1, MYRIP, MYT1, NAALAD2, NAB1, NADSYN1, NAGPA, NARS1, NAT9, NAV2, NAV3, NBAS, NBN, NBR1, NCAPD2, NCAPD3, NCAPG, NCDN, NCF2, NCKAP1, NCKAP1L, NCKAP5, NCKIPSD, NCLN, NCOA2, NCOA3, NCOR1, NDNF, NDST2, NDUFA9, NEB, NEBL, NEDD4, NEDD9, NEK6, NEMF, NFKBIA, NFU1, NFX1, NGEF, NGLY1, NHLRC3, NHS, NKAIN3, NKIRAS1, NKX2-5, NLE1, NLGN4X, NLRC3, NME3, NMNAT2, NOA1, NOC2L, NOCT, NOL11, NOL8, NOLC1, NOP14, NOS2, NOTO, NOX1, NPAT, NPBWR1, NPEPL1, NPSR1, NPTXR, NR0B1, NR2E3, NR3C1, NR3C2, NR4A2, NRAP, NRCAM, NRDC, NRG3, NRIP2, NRP1, NRXN3, NSD2, NSD3, NSL1, NSUN4, NSUN6, NT5C3B, NT5DC3, NTNG2, NTSR1, NUAK2, NUB1, NUBP1, NUDT9, NUMA1, NUP133, NUP188, NUP205, NUP210, NUP214, NUP85, NUP88, NVL, NXPH1, NXPH2, OC90, ODC1, ODF2L, OFD1, OGFOD2, OGFOD3, OGT, OIP5, OMD, OMP, OPN1LW, OPN4, OPTN, OR4X2, OR51E2, OR5AS1, OSBPL10, OSBPL3, OSGEPL1, OTOF, OTOGL, OTOP2, OTUD3, OTUD7B, P2RY2, P3H3, P4HA2, P4HB, PACC1, PACSIN3, PAH, PAK3, PAK6, PALLD, PALMD, PAMR1, PANK2, PAPPA2, PARK7, PARP12, PATJ, PBRM1, PCDH12, PCDH15, PCDH18, PCDH19, PCDH7, PCDH9, PCDHAC1, PCF11, PCIF1, PCK1, PCLO, PCM1, PCNT, PCNX1, PCNX2, PCYT2, PDCD6, PDE11A, PDE12, PDGFRA, PDZD8, PECAM1, PER2, PER3, PEX1, PEX10, PEX14, PFKFB3, PFKL, PFKP, PFN3, PGAP1, PGGHG, PGM3, PHC3, PHEX, PHF10, PHIP, PHKA1, PHRF1, PHTF2, PI4KB, PIAS4, PIBF1, PICK1, PIDD1, PIGM, PIGW, PIK3CB, PIK3CG, PIK3R3, PIKFYVE, PIWIL1, PKD1, PKD2L1, PKDREJ, PKHD1, PKN3, PKP4, PLA1A, PLA2G12B, PLA2G4E, PLCD1, PLCE1, PLCH2, PLCL1, PLEC, PLEK2, PLEKHA7, PLEKHG1, PLEKHH1, PLEKHH2, PLEKHM1, PLIN5, PLK1, PLPBP, PLPPR5, PLRG1, PLXNB1, PLXNB2, PLXNC1, PMFBP1, PMPCA, PNLDC1, PNO1, PNPLA2, POLA1, POLE, POLL, POLN, POLR1B, POLR1C, POLR1F, POLRMT, POMT1, POP1, POSTN, POU1F1, POU2F1, PPARGC1B, PPFIA2, PPFIBP1, PPHLN1, PPL, PPM1E, PPM1J, PPP1R37, PPP1R3C, PPP1R9A, PPP1R9B, PPP2CA, PPP6R2, PPP6R3, PPT1, PRCP, PRDM10, PRDM11, PRDM2, PRDM4, PREP, PREX1, PREX2, PRIMPOL, PRKCH, PRKCQ, PRKD3, PRL, PRMT9, PROM1, PROM2, PROSER1, PRPF39, PRPH2, PRPSAP1, PRRC2B, PRRC2C, PRTG, PRUNE1, PSD2, PSMB1, PSMC1, PSMC2, PSMC3IP, PSMD1, PSME4, PSMF1, PTAFR, PTBP1, PTCD1, PTDSS2, PTGES, PTGES2, PTGFRN, PTGS1, PTK2B, PTPN14, PTPN21, PTPN23, PTPN4, PTPN6, PTPN9, PTPRA, PTPRB, PTPRC, PTPRF, PTPRK, PTPRR, PTPRS, PTRH2, PUM1, PXDN, PXDNL, PXN, PYCR2, PZP, QPCT, QRICH1, QSOX2, QTRT2, RAB11FIP4, RAB11FIP5, RAB20, RAB3GAP2, RABGAP1, RAD54B, RAD54L, RAD54L2, RAF1, RAG1, RALA, RALGAPA1, RALGAPA2, RALGPS1, RANBP2, RANGAP1, RAP1GAP, RAPGEF1, RAPGEF4, RAPSN, RASA2, RASAL2, RASAL3, RASD2, RASGRF1, RB1, RB1CC1, RBL1, RBM12, RBM12B, RBM18, RBM33, RBM47, RBP3, RBPMS, RC3H2, RCOR1, RECQL4, RECQL5, REEP1, RELL1, REPS1, REST, RETREG3, REV1, REV3L, RFC1, RFLNB, RGL1, RGS22, RGS3, RGS6, RIMKLB, RIMS4, RIN3, RIOX2, RIPK4, RIPOR2, RNASEL, RNF103, RNF135, RNF169, RNF17, RNF19A, RNF216, RNF34, RNF43, ROBO1, RP1L1, RPA1, RPAP2, RPL3, RPL3L, RPN1, RPN2, RPS6KA1, RPS6KC1, RPTOR, RREB1, RRM1, RRM2B, RRN3, RSPH14, RSPH4A, RSPO2, RSRC1, RTN1, RTTN, RUMY1, RWDD2A, RWDD2B, RXRA, RXRG, SACS, SAFB, SAG, SALL3, SALL4, SAMD4A, SAMD7, SAMD9L, SASH1, SASS6, SAXO2, SBF1, SBF2, SBNO1, SCAF11, SCAF4, SCAP, SCARF1, SCD5, SCG2, SCLY, SCML4, SCN4A, SCN4B, SCUBE1, SCYL3, SDK1, SDR16C5, SDR42E2, SEC14L5, SEC23B, SEC23IP, SEC31A, SEC31B, SEC63, SEL1L, SELENON, SERINC1, SERINC3, SERPINB12, SERPINB2, SERPINB5, SERPIND1, SERTAD2, SET, SETD1B, SETD2, SETD4, SETD7, SETDB1, SETX, SEZ6L, SFXN5, SGSM2, SGSM3, SGTA, SH2D1B, SH3BP2, SH3BP5, SH3RF1, SH3RF2, SH3TC1, SH3TC2, SHANK2, SHANK3, SHISA6, SHOX, SHPRH, SHQ1, SHROOM2, SHROOM3, SIAH2, SIK2, SIK3, SIKE1, SIM1, SIPA1L2, SIPA1L3, SKA3, SKAP2, SKIL, SLAIN2, SLC12A7, SLC13A2, SLC13A5, SLC15A4, SLC16A5, SLC16A8, SLC17A5, SLC20A2, SLC22A2, SLC22A4, SLC22A5, SLC24A1, SLC25A29, SLC25A32, SLC25A40, SLC25A48, SLC26A3, SLC27A4, SLC29A1, SLC29A4, SLC2A12, SLC30A7, SLC30A8, SLC34A2, SLC35A4, SLC35A5, SLC35C1, SLC35G2, SLC38A4, SLC38A6, SLC39A10, SLC39A6, SLC41A2, SLC44A2, SLC46A1, SLC4A4, SLC4A8, SLC4A9, SLC5A10, SLC60A1, SLC67A1, SLC6A15, SLC6A7, SLC7A11, SLC7A2, SLC7A3, SLC8A3, SLC9B2, SLCO2B1, SLIT2, SLITRK1, SLITRK5, SLK, SLX4, SLX4IP, SMAD9, SMAP2, SMARCA5, SMARCAL1, SMARCE1, SMC1B, SMC6, SMCHD1, SMG7, SMOX, SMPD4, SMPDL3B, SMURF2, SMYD1, SMYD4, SMYD5, SNAI1, SNAP47, SNAP91, SNAPC4, SNCG, SNIP1, SNRNP48, SNTA1, SNTB1, SNX4, SNX8, SOAT1, SOCS6, SON, SORBS2, SORCS1, SORCS2, SORCS3, SORL1, SOST, SP4, SPATA2, SPCS1, SPDL1, SPDYA, SPECC1, SPEN, SPG11, SPHK1, SPHKAP, SPI1, SPICE1, SPIRE1, SPNS3, SPP1, SPPL2B, SPR, SPRED2, SPTAN1, SPTB, SPTBN1, SPTBN5, SQLE, SRBD1, SRC, SREBF2, SRGAP2, SRGAP3, SRPK2, SRRM3, SSH1, SSH2, SSR1, SSTR2, ST3GAL1, ST3GAL5, ST6GALNAC1, STARD13, STARD8, STAT1, STEAP2, STEAP4, STIL, STK4, STN1, STX19, STX1A, STX7, STXBP5, STXBP5L, SUDS3, SULF2, SUPT7L, SVOPL, SWAP70, SYCP2L, SYNE1, SYNJ2, SYNM, SYNPO2, SYNPR, SYNRG, SYPL1, SYT10, SYT13, SYT15, SYT17, SYT2, SYT7, SYT9, SZT2, TAB1, TAB2, TACC3, TAF1, TAF2, TAF3, TAF9, TAGAP, TANC1, TASOR, TAX1BP1, TBC1D14, TBC1D16, TBC1D8, TBC1D8B, TBC1D9B, TBCD, TBL3, TBX18, TBX19, TBX20, TBXAS1, TCAF2, TCEANC, TCF20, TCF7, TCP11L1, TDG, TDRD5, TEAD4, TECPR1, TECTA, TECTB, TEKT4, TELO2, TENM2, TENM4, TENT5B, TESK2, TET2, TEX10, TEX11, TEX14, TFDP1, TG, TGFB3, TGFBR1, TGFBR3, TGFBRAP1, TGIF1, TGM4, TGS1, TH, THAP9, THEMIS, THNSL1, THNSL2, THSD7B, THUMPD1, THUMPD2, THUMPD3, TIAM1, TIAM2, TIE1, TIFA, TINAG, TIPE3, TIPIN, TLK2, TLN1, TLR3, TLR4, TM7SF3, TM9SF4, TMC3, TMC6, TMC7, TMCC1, TMED10, TMED5, TMEM120A, TMEM130, TMEM131L, TMEM132C, TMEM132D, TMEM132E, TMEM138, TMEM140, TMEM168, TMEM169, TMEM181, TMEM214, TMEM39A, TMEM63A, TMEM63C, TMEM64, TMEM69, TMEM80, TMEM9, TMPRSS11F, TMPRSS2, TMPRSS5, TMPRSS6, TMPRSS7, TNC, TNFRSF11A, TNFRSF11B, TNFRSF1A, TNFRSF9, TNFSF10, TNFSF8, TNIK, TNNC1, TNNI3K, TNNT2, TNRC6B, TNRC6C, TNS1, TNS3, TNS4, TOM1L2, TOMM34, TOP3A, TOPBP1, TOR1A, TOR1B, TP53BP2, TPH1, TPP2, TPRA1, TPRKB, TPX2, TRABD2B, TRAF2, TRAF3IP2, TRAF5, TRAK1, TRAK2, TRANK1, TRAPPC11, TRAPPC9, TREM2, TRERF1, TRH, TRIB1, TRIB2, TRIM24, TRIM66, TRIM67, TRIP11, TRMT2A, TRPC4, TRPC4AP, TRPM7, TRPS1, TRPV1, TRPV2, TRPV6, TSC2, TSC22D1, TSEN54, TSNARE1, TSPAN1, TSPAN12, TSPAN5, TSR3, TTBK2, TTC12, TTC17, TTC19, TTC24, TTC28, TTC4, TTC8, TTLL10, TTLL12, TTLL4, TTN, TUBGCP2, TUBGCP3, TUT4, TXK, TXLNG, TXN2, TXNRD1, TYK2, TYR, TYW5, UAP1, UBA5, UBAP1L, UBE3C, UBOX5, UBXN10, UCP3, UGGT1, ULK1, UNC45A, UNC45B, UNC5D, UNC79, UNC80, UPB1, UPF2, UPP2, URB1, UROD, USH1G, USH2A, USP1, USP13, USP14, USP15, USP25, USP31, USP32, USP34, USP35, USP40, USP42, USP53, USP54, UST, UTP20, UTP6, UTRN, UTS2, UXS1, VASH2, VAT1, VAV2, VAV3, VCAM1, VCL, VDAC2, VGLL4, VILL, VIM, VIPR1, VMP1, VPS11, VPS13B, VPS13D, VPS18, VPS25, VPS36, VPS37B, VPS41, VPS45, VPS54, VPS8, VRK1, VSX2, VWA2, VWA5B1, WAPL, WDFY3, WDFY4, WDR17, WDR19, WDR3, WDR31, WDR33, WDR47, WDR7, WDR93, WFIKKN2, WHRN, WIZ, WNT3, WNT4, WNT7A, WRN, WRNIP1, WWC2, WWC3, WWP1, XDH, XPNPEP1, XPNPEP3, XPR1, XRCC6, XRN2, XYLT2, YARS1, YARS2, YIPF3, YRDC, ZBED1, ZBTB20, ZBTB38, ZBTB40, ZBTB49, ZBTB7A, ZC3H12C, ZCCHC4, ZDBF2, ZEB2, ZER1, ZFAND1, ZFAND2B, ZFAT, ZFC3H1, ZFP64, ZFP91, ZFPM2, ZFYVE9, ZHX1, ZMPSTE24, ZMYM2, ZNF142, ZNF281, ZNF318, ZNF326, ZNF341, ZNF438, ZNF451, ZNF512B, ZNF532, ZNF609, ZNF622, ZNF638, ZNF687, ZNF689, ZNF76, ZNF800, ZNF827, ZNF839, ZPLD1, ZPR1, ZW10, ZZEF1
